Paper: PMC7754299
Source: Rummagene, which extracts columns of genes from supplementary tables. Genes are given as human symbols even where the study used another organism, and not in the table's order.

Column: AJT-20-3451-s001.xls-Supplementary_tables-Unnamed_12
Caption: Master Mix (Applied Biosystems). Used primer sequences of target lncRNAs are given in Table **S1**  Table S1Table S2  Click here for additional data file
Genes (96): OSER1, TM4SF1, PERP, CHRNB4, FARP1, PTP4A2, SYMPK, SIL1, NEURL1, CPQ, KRTAP5-2, PSD3, MAN1C1, DDX39B, SERPINA5, SERTAD3, TRIM16, ZEB2, MICOS10-NBL1, KIR2DL4, CHST1, FN1, NEUROG2, USP46, ST8SIA6, SEMA5B, NFE2L2, BMP7, PIR, DDX19B, VTI1A, MFSD12, GRK6, TMCC2, PEX5L, PPM1M, LAPTM5, PRPF39, STEAP3, TROAP, TMPRSS6, SLCO5A1, RNF112, EPO, ENG, LARGE1, IGLON5, SKAP1, DDX52, ANKRD18A, PNPLA7, EFCAB13, OS9, PRPF38B, HFM1, KIRREL3, SDAD1, SGPL1, EPN3, RC3H2, MINPP1, SCUBE3, FSIP2, PUM2, SPRY4, BMP8A, PTPRK, TAPT1, STX18, N4BP2, TRPM2, GPC6, BBS4, FBH1, DMRTC1B, SPI1, ETFB, PCGF3, SLC39A11, GJA9, EIF4H, CAPS, DRC4, IFNE, INO80, PAG1, RTL1, SERPINE2, FOXK2, ZNF407, SP2, FAM110B, DDIT4, TOM1, SLC25A25, FAH
